Paper: PMC12728623
Source: Rummagene, which extracts columns of genes from supplementary tables. Genes are given as human symbols even where the study used another organism, and not in the table's order.

Column: au5c00692_si_002.xlsx-KNIME_output_CAPA_Lysate-Gene_Name
Genes (1678): AAR2, AARS1, AARSD1, AASS, ABCC1, ABCF1, ABCF2, ACAA1, ACAA2, ACACA, ACAD8, ACAD9, ACADVL, ACAP1, ACAT1, ACAT2, ACBD3, ACIN1, ACLY, ACO2, ACOT9, ACSF2, ACSF3, ACSL3, ACSL4, ACTBL2, ACTG1, ACTL6A, ACTN1, ACTN4, ACTR1A, ACTR3, ADAR, ADD1, ADGRE5, ADH5, ADK, ADRM1, ADSL, ADSS1, ADSS2, AFDN, AFG2A, AFG2B, AGL, AGO2, AHCTF1, AHCY, AHNAK, AHNAK2, AIMP1, AIP, AK1, AK2, AKAP1, AKAP12, AKAP13, AKAP17A, AKAP8, AKAP8L, AKAP9, AKR1C3, AKR7A2, ALB, ALDH16A1, ALDH18A1, ALDH1B1, ALDH1L2, ALDH2, ALDH3A2, ALDH6A1, ALDH7A1, ALKBH5, AMPD2, ANAPC7, ANKFY1, ANKLE2, ANKRD28, ANP32A, ANP32B, ANP32E, ANXA1, ANXA2, ANXA6, ANXA7, AP2A1, AP2A2, AP2B1, AP3M1, APC, APEX1, API5, APRT, ARCN1, ARFGAP1, ARFGAP3, ARHGAP17, ARID1A, ARIH1, ARPC5, ASCC1, ASCC3, ASH2L, ASNS, ASS1, ATAD1, ATIC, ATL2, ATL3, ATM, ATP1A1, ATP2A2, ATP5F1C, ATP5MF, ATP5PO, ATP6V1A, ATP6V1B2, ATP6V1G1, ATRX, ATXN10, ATXN2, AUH, AURKB, BAG2, BAZ1A, BCAP29, BCAR3, BCAS2, BCAT1, BCAT2, BCCIP, BCKDHB, BCL3, BCLAF1, BIN1, BIRC6, BLOC1S6, BLVRA, BMS1, BOD1L1, BOLA3, BRCA1, BRD7, BRIX1, BRMS1, BUB3, BZW2, CABIN1, CAD, CALR, CAND1, CANX, CAP1, CAPG, CAPN1, CAPN2, CAPNS1, CAPRIN1, CAPZA1, CAPZA2, CAPZB, CARMIL1, CASK, CAST, CBR1, CBX1, CBX3, CBX5, CBX8, CCAR1, CCAR2, CCDC22, CCDC50, CCDC97, CCNH, CCT2, CCT3, CCT4, CCT5, CCT6A, CCT7, CCT8, CDC123, CDC16, CDC34, CDC37, CDC42, CDC5L, CDC73, CDK12, CDK2AP1, CDK4, CDK5, CDK5RAP2, CDK8, CDK9, CDKN2A, CDKN2AIP, CEBPB, CEBPZ, CELF1, CENPF, CENPH, CENPV, CEP350, CEP85, CFL1, CFL2, CHAC2, CHCHD3, CHD3, CHD4, CHD8, CHLSN, CHMP1B, CHMP5, CHORDC1, CIAO1, CIAPIN1, CIC, CKB, CLASP2, CLIC1, CLIC4, CLK3, CLP1, CLPX, CLTA, CLTC, CLU, CLUH, CMAS, CMBL, CNBP, CNN2, CNNM3, CNOT1, CNOT10, CNOT12, CNOT4, CNP, COBL, COG1, COG5, COLGALT1, COMMD4, COMT, COPA, COPB1, COPG1, COPG2, COPS2, COQ8B, CORO1B, CORO1C, CORO2A, CPNE1, CPOX, CPS1, CPSF1, CPSF2, CPSF3, CPSF4, CPSF6, CPSF7, CPT1A, CRLF1, CRLF3, CRNKL1, CRYZ, CS, CSDE1, CSE1L, CSNK1D, CSRP1, CSTF2, CSTF2T, CSTF3, CTBP2, CTCF, CTDP1, CTNNA1, CTNNB1, CTNNBL1, CTNND1, CTPS1, CTR9, CTSB, CTTNBP2NL, CUL2, CUL4A, CUL4B, CWF19L1, CYFIP1, DARS1, DARS2, DAXX, DAZAP1, DBN1, DBNL, DBT, DCK, DCPS, DCTD, DCTN1, DCUN1D1, DCXR, DDB2, DDX17, DDX18, DDX21, DDX23, DDX24, DDX39A, DDX39B, DDX3X, DDX46, DDX5, DDX50, DDX51, DDX52, DDX54, DDX55, DDX6, DEK, DFFA, DHCR24, DHPS, DHX15, DHX16, DHX30, DHX36, DHX37, DHX38, DHX8, DHX9, DIAPH1, DIAPH3, DIDO1, DIS3, DIS3L2, DKC1, DLAT, DLD, DLGAP4, DLGAP5, DNAJA1, DNAJB4, DNAJC1, DNAJC13, DNAJC2, DNAJC7, DNM1L, DNMBP, DNMT1, DNTTIP2, DPAGT1, DPF2, DPH6, DPYSL2, DRAP1, DRG1, DSN1, DSP, DST, DSTN, DTL, DTYMK, DUSP3, DUT, DYNC1H1, DYNC1LI2, ECD, ECHDC1, ECHS1, ECI2, ECPAS, ECT2, EDC3, EDC4, EEA1, EEF1B2, EEF1D, EEF1G, EEF2, EEIG2, EFL1, EFTUD2, EGFR, EHBP1L1, EHD1, EHMT2, EIF1, EIF1AX, EIF2B1, EIF2B3, EIF2B5, EIF2D, EIF2S1, EIF2S2, EIF2S3, EIF3A, EIF3B, EIF3CL, EIF3D, EIF3G, EIF3H, EIF3J, EIF3M, EIF4B, EIF4G1, EIF4G3, EIF5, EIF5A, EIF5B, EIF6, ELAC2, ELAVL1, ELOF1, EMSY, ENO1, EPB41L2, EPC1, EPPK1, EPRS1, EPS15L1, EPS8L2, ERAL1, ERBIN, ERCC2, ERLIN2, ERMP1, ERO1A, ERP29, ERP44, ESD, ESF1, ESYT1, ESYT2, ETF1, ETFA, ETFB, ETHE1, EWSR1, EXOC5, EXOSC1, EXOSC10, EXOSC3, EXOSC6, EXOSC7, EXOSC8, EZH2, FABP5, FAF2, FAM114A1, FAM120A, FAM177A1, FAM91A1, FANCD2, FANCI, FARSA, FARSB, FASN, FASTKD2, FBL, FBXO38, FBXO45, FBXO7, FDFT1, FDXR, FEN1, FERMT1, FERMT2, FGF2, FIP1L1, FKBP4, FKBP5, FKBP8, FLII, FLNA, FLNB, FLNC, FMNL2, FN3KRP, FNBP4, FNDC3A, FNDC3B, FOSL1, FOXK1, FOXL2, FOXS1, FRG1, FRYL, FSCN1, FTSJ1, FTSJ3, FUBP1, FUBP3, FXR1, FXR2, FYCO1, G3BP1, G3BP2, G6PD, GADD45GIP1, GALK1, GANAB, GAPDH, GAPVD1, GARS1, GART, GATB, GBE1, GBF1, GCC2, GCDH, GCLC, GCN1, GDI1, GDI2, GEMIN4, GEMIN5, GEMIN8, GFM1, GFM2, GFPT1, GFUS, GGCT, GHDC, GINS4, GIT1, GLB1, GLRX3, GLRX5, GLS, GLUL, GMEB2, GMFB, GMPPB, GMPS, GNAI2, GNAI3, GNB1, GNB2, GNL1, GNL2, GNL3, GNL3L, GNPNAT1, GOLGA2, GOLGA3, GOLGA4, GOLGB1, GOLPH3, GOPC, GORASP2, GOSR2, GOT2, GPATCH8, GPD2, GPKOW, GPS1, GPX1, GRB2, GRPEL1, GRSF1, GRWD1, GSDME, GSPT1, GSTK1, GSTM1, GSTM3, GSTO1, GSTP1, GTF2E1, GTF2E2, GTF2F2, GTF2I, GTF3C1, GTF3C3, GTF3C4, GTF3C5, GTF3C6, GTPBP10, GTPBP3, GTPBP4, HACL2, HADH, HADHA, HARS1, HARS2, HAT1, HBS1L, HCFC1, HDAC2, HDGF, HDGFL2, HDHD3, HDHD5, HDLBP, HEATR1, HECTD1, HELLS, HEXB, HINT1, HK1, HK2, HMGB1, HMGB2, HMGB3, HNRNPA1L3, HNRNPA2B1, HNRNPA3, HNRNPC, HNRNPDL, HNRNPF, HNRNPH1, HNRNPH2, HNRNPK, HNRNPL, HNRNPLL, HNRNPM, HNRNPR, HNRNPU, HNRNPUL1, HNRNPUL2, HP1BP3, HPDL, HPF1, HPRT1, HSD17B10, HSDL2, HSP90AA1, HSP90AB1, HSP90B1, HSPA1A, HSPA4, HSPA4L, HSPA8, HSPA9, HSPB8, HSPBP1, HSPD1, HSPH1, HTATIP2, HTATSF1, HTT, HUWE1, HYOU1, IARS1, IARS2, IDH1, IDH2, IDH3A, IFI16, IGF2BP3, IL18, ILF3, ILKAP, IMPA1, IMPDH1, IMPDH2, INF2, INPP1, INTS1, INTS10, INTS13, INTS3, INTS9, IPO4, IPO5, IPO9, IQGAP1, IRF2BP1, IRF2BP2, IRF2BPL, ISCU, ISY1, ITCH, ITGB4, ITPA, ITPR1, ITPR3, ITPRID2, IWS1, JPT2, JUP, KARS1, KDM3B, KDM5A, KDSR, KHSRP, KIAA1217, KIF15, KIF21A, KIF23, KIF2C, KIF4A, KIF5B, KIFBP, KIFC1, KLC2, KLC4, KNL1, KNOP1, KNSTRN, KPNA2, KPNA4, KPNA6, KPNB1, KSR1, KTN1, L2HGDH, LACTB2, LANCL1, LANCL2, LAP3, LARS1, LAS1L, LDHA, LEO1, LGALS1, LIG1, LIMA1, LIMCH1, LIN37, LLGL1, LLPH, LMF2, LMNA, LMNB1, LMNB2, LMO7, LONP1, LPCAT1, LPL, LRBA, LRPPRC, LRRC47, LRRC59, LRRFIP1, LSM14A, LSM14B, LUC7L2, LYAR, LYPLA1, LZTS2, MACF1, MACROD1, MACROH2A1, MAD1L1, MAGED2, MAP1B, MAP1S, MAP2K3, MAP2K4, MAP2K6, MAP3K20, MAP4, MAP7, MAP7D1, MAPK14, MAPK3, MAPRE1, MAPRE2, MARK3, MARS1, MASTL, MAT2A, MATR3, MCCC2, MCM2, MCM3, MCM3AP, MCM4, MCM5, MCM6, MCM7, MCMBP, MCTS1, MCU, MDC1, MDH2, MDN1, ME2, MED12, MED7, MEPCE, METTL15, MFN2, MGST1, MGST3, MIA2, MIA3, MID1, MIER1, MINPP1, MIPEP, MKI67, MMS19, MND1, MOCOS, MORC2, MOV10, MPG, MPHOSPH10, MPRIP, MPST, MRI1, MRPL19, MRPL20, MRPL27, MRPL37, MRPL39, MRPL44, MRPL46, MRPL58, MRPS12, MRPS18A, MRPS2, MRPS27, MRPS31, MRPS7, MRPS9, MRRF, MSH2, MSH3, MSH6, MTA1, MTG1, MTHFD1, MTHFD1L, MTHFD2, MTIF2, MTMR14, MTREX, MUC16, MVP, MYBBP1A, MYH10, MYH9, MYL12B, MYL6, MYL6B, MYO18A, MYO1B, MYO1F, MYO6, MYOF, NAA10, NAA15, NAA25, NAA50, NACC1, NADK2, NANS, NAP1L1, NAPRT, NARS1, NASP, NBAS, NBN, NCAPD2, NCAPD3, NCAPG, NCAPH, NCBP1, NCKIPSD, NCOA5, NDC1, NDC80, NDRG1, NDRG3, NDUFA10, NDUFAB1, NDUFS1, NELFA, NELFCD, NELFE, NES, NFIC, NFS1, NHERF1, NHP2, NIBAN2, NIFK, NIPBL, NIT2, NKRF, NLN, NMD3, NME2, NME7, NOB1, NOC2L, NOL7, NONO, NOP14, NOP16, NOP2, NOP56, NOP58, NOP9, NPEPL1, NPEPPS, NPLOC4, NPM1, NPM3, NR2F1, NR3C1, NRDC, NSD2, NSDHL, NSMCE2, NSMCE3, NSRP1, NSUN2, NSUN4, NSUN5, NT5C2, NT5C3A, NT5DC1, NTMT1, NTPCR, NUBP2, NUCLEOLIN, NUDC, NUDCD1, NUDT5, NUDT9, NUFIP2, NUMA1, NUMB, NUP133, NUP153, NUP155, NUP160, NUP205, NUP214, NUP37, NUP50, NUP62, NUP85, NUP88, NUP93, NUP98, NVL, NXF1, OAS3, OCIAD1, OGDH, OGFR, OGT, OLA1, OPA1, ORC3, ORC5, OSBPL9, OSGEP, OSGEPL1, OTULIN, OXCT1, P4HA1, P4HA2, P4HB, PA2G4, PABPC1, PABPN1, PACSIN2, PACSIN3, PAF1, PAICS, PAIP1, PAK4, PALLD, PALM2AKAP2, PALS2, PANK4, PAPSS1, PAPSS2, PARG, PARK7, PARP16, PAX6, PAXBP1, PBK, PC, PCBP1, PCBP2, PCBP3, PCCB, PCK2, PCNA, PCNT, PDCD11, PDCD4, PDCD6IP, PDE3A, PDHA1, PDHB, PDHX, PDIA3, PDK3, PDLIM7, PDS5A, PDS5B, PDXDC1, PEA15, PEAK1, PELO, PELP1, PES1, PFAS, PFKL, PFKM, PFKP, PFN2, PGAM1, PGD, PGK1, PGLS, PGRMC2, PHC3, PHF3, PHF5A, PHF6, PHGDH, PHKA1, PHLDB2, PI4KA, PIN1, PIP4K2A, PITPNB, PITPNM1, PITRM1, PKM, PKN2, PLA2G4A, PLAA, PLBD2, PLCB3, PLEC, PLEKHA2, PLEKHA5, PLIN3, PLK1, PLOD1, PLOD2, PLOD3, PLS3, PLXNB2, PML, PMM2, PMPCA, PMPCB, PMVK, PNPO, PODXL, POLD1, POLDIP3, POLR1A, POLR1B, POLR1E, POLR2A, POLR2B, POLR3A, POLR3E, POP1, POTEE, POTEJ, PPA1, PPAN, PPFIA4, PPIA, PPIB, PPIF, PPIG, PPL, PPM1A, PPM1G, PPME1, PPOX, PPP1CB, PPP1CC, PPP1R12A, PPP1R14B, PPP1R9B, PPP2CA, PPP2R1A, PPP2R2A, PPP4R1, PPP5C, PPP6R1, PPP6R3, PRAF2, PRC1, PRDX1, PRDX2, PRDX3, PRDX4, PRDX5, PRDX6, PREB, PREP, PRIM1, PRIM2, PRKAA1, PRKACA, PRKAR2A, PRKCA, PRKCSH, PRKDC, PRMT1, PRMT7, PRORP, PRP4K, PRPF19, PRPF38A, PRPF6, PRPF8, PRPS1, PRPSAP1, PRPSAP2, PRR12, PRRC2C, PSAT1, PSIP1, PSMA3, PSMA6, PSMB5, PSMC1, PSMC2, PSMC3, PSMC4, PSMC5, PSMC6, PSMD1, PSMD11, PSMD2, PSMD3, PSMD4, PSMD5, PSMD6, PSME1, PSME2, PSME3, PSME3IP1, PSME4, PSPH, PSTPIP2, PTBP1, PTCD3, PTGES, PTGES3, PTGR3, PTP4A1, PTPN1, PUF60, PUM2, PURA, PURB, PUS1, PUS7, PWP1, PYCR1, PYCR2, PYCR3, PYGL, QARS1, QKI, RAB10, RAB11FIP1, RAB14, RAB18, RAB1A, RAB21, RAB31, RAB32, RAB3D, RAB3GAP1, RAB8A, RAB9A, RABEP1, RABEP2, RAC1, RACK1, RAD21, RAD50, RAE1, RAI1, RAI14, RALY, RAN, RANBP1, RANBP10, RANBP2, RANBP6, RANGAP1, RAP1A, RAP1B, RARS1, RARS2, RASAL2, RAVER1, RB1CC1, RBBP4, RBBP5, RBBP7, RBM12, RBM14, RBM17, RBM19, RBM25, RBM27, RBM28, RBM39, RBM4, RBM42, RBM4B, RBPJ, RCC1, RCC2, RDH11, RDH14, RECQL, REEP5, REXO4, RFC1, RFC2, RHOA, RHOT2, RIC8B, RIF1, RILPL1, RIN1, RING1, RIOK3, RLF, RNF213, RNGTT, RNH1, RNMT, RNPEP, RO60, ROCK1, ROCK2, RPA1, RPA2, RPAP3, RPL10, RPL11, RPL12, RPL13A, RPL14, RPL17, RPL18, RPL18A, RPL23, RPL24, RPL27A, RPL28, RPL3, RPL30, RPL32, RPL34, RPL36, RPL36A, RPL37, RPL4, RPL6, RPL7, RPL8, RPL9, RPLP0, RPN1, RPP30, RPP40, RPRD1A, RPRD1B, RPRD2, RPS11, RPS12, RPS15A, RPS16, RPS17, RPS2, RPS20, RPS21, RPS23, RPS26, RPS27A, RPS28, RPS3, RPS3A, RPS4X, RPS5, RPS6, RPS8, RPSA, RPUSD2, RRBP1, RRM1, RRP1, RRP12, RRP15, RRP1B, RRP8, RRS1, RSL1D1, RTCB, RTF2, RTN4, RTRAF, RUFY1, RUVBL1, S100A2, SAAL1, SAC3D1, SAE1, SAFB, SAFB2, SAMHD1, SAMM50, SAP18, SAP30BP, SAR1A, SAR1B, SARNP, SARS1, SARS2, SART1, SART3, SBDS, SCAF1, SCAF11, SCFD1, SCRN1, SCYL1, SDHA, SEC23A, SEC23B, SEC23IP, SEC24C, SEC24D, SEC31A, SEC61A1, SEC61B, SEC63, SEH1L, SEPHS1, SEPTIN10, SEPTIN11, SEPTIN2, SEPTIN5, SEPTIN7, SEPTIN9, SERBP1, SERPINB5, SERPINB6, SERPINH1, SETX, SF3A1, SF3A3, SF3B1, SF3B3, SF3B6, SFN, SGTA, SH3BP4, SH3PXD2B, SHMT2, SHTN1, SIN3A, SIRT1, SIRT6, SKIC2, SKP1, SLC1A5, SLC25A1, SLC25A22, SLC25A24, SLC25A3, SLC25A4, SLC25A5, SLC27A2, SLC27A4, SLC39A10, SLC4A1AP, SLIRP, SLK, SMARCA1, SMARCA2, SMARCA4, SMARCA5, SMARCAD1, SMARCB1, SMARCC2, SMARCD1, SMC1A, SMC2, SMC3, SMC4, SMC6, SMCHD1, SMN1, SMNDC1, SMOC1, SMU1, SNAP23, SND1, SNIP1, SNRNP200, SNRNP40, SNRPB, SNRPD2, SNRPD3, SNRPF, SNU13, SNX12, SNX3, SNX4, SNX6, SORD, SP100, SPAG5, SPC24, SPCS2, SPDL1, SPECC1, SPINK6, SPOUT1, SPR, SPTAN1, SPTBN1, SPTBN2, SQSTM1, SRCAP, SRP68, SRP9, SRPK1, SRPRA, SRRM2, SRRT, SRSF1, SRSF3, SRSF4, SRSF6, SRSF7, SSB, SSRP1, ST13, STAG2, STAT3, STEAP3, STIP1, STK24, STK39, STRAP, STRN4, STT3A, STT3B, STUB1, STX4, STXBP3, SUCLA2, SUCLG1, SUCLG2, SUGP2, SUGT1, SUPT16H, SUPT5H, SUPT6H, SURF2, SURF6, SYMPK, SYNCRIP, SYNE1, SYNE2, SYNPR, TACC1, TACO1, TAGLN2, TAMM41, TAOK1, TAP2, TARDBP, TARS1, TASOR, TBC1D15, TBC1D4, TBCA, TBCB, TBCD, TBL1XR1, TBL2, TBL3, TCEA1, TCERG1, TCP1, TECR, TES, TGM2, THEM6, THOC1, THOC2, THOC3, THOC5, THOC6, THOC7, THOP1, THUMPD1, TIPRL, TJP2, TK1, TKFC, TKT, TLN1, TMA16, TMEM209, TMEM259, TMOD3, TMPO, TMX1, TNFAIP2, TNPO1, TOMM70, TONSL, TOP1, TP53BP1, TPI1, TPM4, TPP2, TPR, TPT1, TRAFD1, TRAP1, TRIM28, TRIM33, TRIM47, TRIOBP, TRIP11, TRIP13, TRIR, TRMT1, TRMT10A, TRMT10C, TRMT112, TRMT61B, TRPS1, TSEN15, TSFM, TSLIG2, TSLIG3B, TSN, TSR1, TSSC4, TTC38, TTC39C, TTLL12, TUBA1C, TUBB6, TUFM, TWF2, TXLNG, TXNDC5, TXNRD1, TXNRD2, U2AF1, U2AF2, U2SURP, UACA, UBA1, UBA2, UBA3, UBA52, UBA6, UBE2M, UBE2O, UBE2R2, UBE2V1, UBE3C, UBR1, UBR4, UFL1, UGDH, UGGT1, UGGT2, UHRF1, UHRF2, UIMC1, UMPS, UNC13D, UPF1, UPF2, UQCRC1, URB2, UROD, USP10, USP11, USP14, USP15, USP3, USP39, USP4, USP47, USP7, USP9X, UTP14C, UTP18, UTP20, UTP6, UTRN, UVRAG, VAPA, VAPB, VARS1, VCL, VCP, VDAC1, VDAC2, VDAC3, VIM, VIPAS39, VPS11, VPS18, VPS26C, VPS29, VPS35, VPS4B, WAPL, WARS1, WASHC4, WDHD1, WDR1, WDR11, WDR12, WDR18, WDR33, WDR46, WDR70, WDR75, WDR82, WRNIP1, WTAP, XPO1, XPO5, XPO7, XPOT, XRCC5, XRN1, XRN2, YARS1, YARS2, YES1, YTHDC2, YWHAE, YWHAG, YWHAH, YWHAQ, ZC3H14, ZC3HAV1, ZCCHC7, ZCCHC8, ZFR, ZGPAT, ZHX2, ZMYM2, ZNF185, ZNF24, ZNF318, ZNF326, ZNF609, ZNF638, ZNF740, ZNF800, ZNF846, ZNHIT2, ZRANB2

Column: au5c00692_si_002.xlsx-KNIME_ouput_CAPA_Cell-Gene_Name
Genes (909): AARS1, ABCC1, ABCF2, ABRAXAS2, ACAA2, ACADVL, ACAT1, ACIN1, ACLY, ACO2, ACOX1, ACSF3, ACTG1, ACTN1, ACTN4, ACTR3, ADAR, ADD1, ADH5, ADI1, ADRM1, ADSL, ADSS1, ADSS2, AFDN, AFG2B, AGO2, AHCY, AHNAK, AHNAK2, AIP, AK1, AK2, AKAP12, AKAP13, AKR1C3, ALDH18A1, ALDH2, ALDH3A2, ALDH6A1, ALDH7A1, ALKBH5, AMPD2, ANKFY1, ANLN, ANP32A, ANP32B, ANXA1, ANXA11, ANXA2, ANXA6, ANXA7, AP2B1, APEX1, APIP, ARAP1, ARFGAP1, ARFGAP3, ARHGAP12, ARHGAP17, ARHGEF18, ARID1A, ASCC3, ATAD1, ATAD5, ATOX1, ATP1A1, ATP2A2, ATP5MF, ATP6V1B2, ATP6V1G1, ATXN10, ATXN7L3B, AURKA, BACC1, BAG3, BAZ1B, BCAP29, BCAS2, BCAT2, BCCIP, BCLAF1, BIRC6, BLOC1S6, BOD1L1, BOLA3, BPNT1, BPTF, BTF3, BUB3, CACNA2D1, CAD, CALR, CAP1, CAPN2, CAPRIN1, CAPZA1, CAPZA2, CAPZB, CARMIL1, CAST, CAT, CBS, CBX3, CBX5, CBX8, CCT2, CCT3, CCT4, CCT5, CCT6A, CCT7, CCT8, CDC34, CDC37, CDC5L, CDC73, CDK12, CDK2AP1, CDK4, CDK5RAP3, CDKN1C, CDKN2A, CDKN2C, CEBPZ, CELF1, CENPH, CFL1, CHCHD2, CHD4, CHERP, CHLSN, CHORDC1, CIAPIN1, CIC, CISD2, CKAP5, CKB, CLIC1, CLIC4, CLTA, CLTC, CLU, CLUH, CMBL, CNBP, CNN2, CNN3, CNOT12, CNOT4, COG4, COLGALT1, COMT, COPB1, COPG1, CORO1C, CPNE1, CPNE3, CPOX, CPS1, CPSF1, CPSF6, CRKL, CRLF1, CRLF3, CS, CSDE1, CSE1L, CSRP1, CSTF2T, CTNNA1, CTNNB1, CTPS1, CTTN, CTTNBP2NL, CUL3, CUL4A, CWF19L1, CYFIP1, DARS1, DAZAP1, DBN1, DBNL, DCTN1, DDX17, DDX21, DDX39A, DDX39B, DDX3X, DDX46, DDX5, DDX54, DDX6, DECR1, DFFA, DHPS, DHX30, DHX36, DHX9, DIDO1, DLD, DLGAP4, DLST, DNAJA1, DNAJC12, DNAJC7, DNMT1, DNPEP, DPH6, DPYSL2, DRAP1, DRG1, DSN1, DSP, DSTN, DUT, DYNC1H1, DYNC1LI2, ECHS1, ECI1, ECI2, EEA1, EEF1B2, EEF1D, EEF1G, EEF2, EFTUD2, EGFR, EHBP1L1, EIF2B5, EIF2S1, EIF2S2, EIF2S3, EIF3CL, EIF3D, EIF3G, EIF3J, EIF3M, EIF4G1, EIF5A, EIF5B, EIF6, ELAC2, ELAVL1, EMG1, ENO1, EPPK1, EPRS1, EPS15L1, ERBIN, ERLIN1, ERLIN2, ERO1A, ERP29, ERP44, ESD, ETF1, EXOSC10, EYA4, EZH2, FABP5, FAM120A, FARSA, FASN, FEN1, FERMT2, FGF2, FKBP4, FLII, FLNA, FLNB, FLNC, FLYWCH2, FSCN1, FUBP1, FUBP3, FXR1, FXR2, FYCO1, G3BP1, G3BP2, G6PD, GADD45GIP1, GANAB, GAPDH, GAPVD1, GAR1, GARS1, GART, GATM, GBE1, GBF1, GCN1, GDI2, GFM1, GLRX3, GMPPB, GMPS, GNB1, GNB2, GNL3, GNL3L, GNPNAT1, GOLGA2, GOLGA3, GOLGA4, GOLGB1, GOLPH3, GOT2, GPS1, GPX1, GRB2, GRIPAP1, GRPEL1, GRSF1, GSPT1, GSTK1, GSTM3, GSTO1, GSTP1, GTF2E2, GTF2I, GTF3C1, GTF3C4, HADH, HADHA, HARS1, HARS2, HAT1, HCCS, HCFC1, HDLBP, HEATR3, HELLS, HEXA, HK1, HLTF, HMGB1, HMGB2, HNRNPA1L3, HNRNPA3, HNRNPC, HNRNPDL, HNRNPF, HNRNPH1, HNRNPH2, HNRNPK, HNRNPL, HNRNPM, HNRNPR, HNRNPU, HNRNPUL2, HOOK1, HPRT1, HSD17B10, HSDL2, HSP90AA1, HSP90AB1, HSP90B1, HSPA1A, HSPA4, HSPA4L, HSPA8, HSPA9, HSPBP1, HSPD1, HSPH1, HTATSF1, HUWE1, HYOU1, IARS1, IL18, ILF3, IMPDH1, IMPDH2, INF2, IPO4, IPO5, IQGAP1, IRF2BP2, ISY1, ITCH, ITGB4, ITPA, ITPR3, ITPRID2, IWS1, JPT2, JUP, KCTD5, KDSR, KHSRP, KIF11, KIF15, KIF21A, KIF4A, KIF5B, KIFBP, KLC1, KLC2, KLC4, KLHDC4, KNOP1, KPNA2, KPNA5, KPNB1, KTN1, L1CAM, LACTB2, LANCL2, LARP1, LARS1, LAS1L, LDHA, LEO1, LGALS1, LGALS3BP, LIMCH1, LMNA, LMNB1, LMNB2, LPCAT1, LPL, LPP, LRBA, LRPPRC, LRRC59, LRRFIP1, LSM14A, LSM14B, LTBR, LUC7L2, LYPLA2, LYRM7, MACF1, MACROD1, MAGEA1, MAGED2, MAP1B, MAP2K3, MAP2K6, MAP3K20, MAP4, MAP7, MAPK3, MAPRE1, MAPRE2, MARCKSL1, MARS1, MATR3, MCM3, MCM4, MCM6, MCMBP, MCTS1, MCU, MDH2, MECP2, MFN2, MGST1, MID1IP1, MIF, MKI67, MKLN1, MND1, MOB4, MOCOS, MORC2, MORF4L2, MPHOSPH10, MPRIP, MRPL37, MRPL39, MRPS27, MRTFB, MSH2, MTA1, MTA2, MTHFD1, MTHFD1L, MYH10, MYH9, MYL12B, MYL6, MYO18A, MYO1B, MYOF, NAA10, NAA25, NADK2, NADSYN1, NANS, NAP1L1, NAPRT, NASP, NCAPD2, NCAPG, NCAPH, NCKIPSD, NDRG1, NDRG3, NDUFA5, NDUFAB1, NELFA, NELFCD, NES, NHERF1, NHP2, NIBAN2, NIFK, NIPBL, NME1, NME7, NNT, NONO, NOP14, NOP16, NOP2, NOP56, NOP58, NOTCH2, NPEPPS, NPM1, NR3C1, NRDC, NSMCE3, NSUN2, NT5DC1, NUBP2, NUCLEOLIN, NUDCD1, NUDT9, NUFIP2, NUMA1, NUP160, NUP205, NUP214, NUP50, NUP62, OCIAD1, OGDH, OGFR, OPA1, OSBPL9, P4HA1, P4HA2, P4HB, PA2G4, PABPC1, PACSIN3, PAF1, PAICS, PALLD, PAPOLA, PAPSS1, PARK7, PBK, PCBP1, PCBP2, PCNA, PDCD4, PDE3A, PDIA3, PDS5A, PEA15, PES1, PFAS, PFKL, PFKP, PGAM1, PGK1, PHGDH, PIK3R4, PITPNB, PITPNM1, PKM, PLCB3, PLEC, PLEKHA2, PLEKHA5, PLOD2, PLS3, PML, PMPCA, PMPCB, PODXL, POLD1, POLR1E, POLR2J, POTEF, PPA1, PPFIA3, PPIA, PPIG, PPIH, PPM1G, PPME1, PPP1CB, PPP1CC, PPP1R14B, PPP2CA, PPP2R1A, PPP4R1, PPP5C, PPP6R1, PPP6R3, PRDX1, PRDX2, PRDX3, PRDX4, PRDX5, PRDX6, PRKAA1, PRKCSH, PRKDC, PRMT1, PRPF8, PRPSAP2, PRRC2C, PSMC1, PSMC4, PSMC5, PSMC6, PSMD1, PSMD10, PSMD11, PSMD12, PSMD5, PSMD8, PSMD9, PSME1, PSME2, PSME3, PSME3IP1, PTBP1, PTCD3, PTGES, PTGES3, PTPN1, PURA, PUS7, PYCR2, PYCR3, RAB11FIP1, RAB14, RAB18, RAB1A, RAB3GAP1, RAD21, RAD50, RAN, RANBP1, RANBP2, RARS1, RBBP4, RBBP7, RBPJ, RCC1, RCC2, RECQL, RIF1, RING1, RNH1, ROCK1, RPL10, RPL11, RPL12, RPL14, RPL17, RPL18, RPL18A, RPL23, RPL24, RPL27A, RPL28, RPL3, RPL30, RPL34, RPL36A, RPL4, RPL7, RPLP0, RPN1, RPRD1B, RPS11, RPS12, RPS15A, RPS16, RPS17, RPS2, RPS21, RPS23, RPS27A, RPS28, RPS3, RPS3A, RPS5, RPS6, RPS8, RRBP1, RRM1, RRP12, RRP1B, RSF1, RSL1D1, RTN4, RTRAF, S100A16, S100A2, SAFB, SAMM50, SAP30BP, SAR1A, SARNP, SART1, SART3, SBDS, SCAF1, SCRN1, SDHA, SEC13, SEC23A, SEC23B, SEC61A1, SEPTIN10, SEPTIN11, SEPTIN7, SEPTIN9, SERBP1, SERPINB5, SERPINH1, SF3A1, SF3A3, SF3B3, SF3B6, SFN, SGTA, SHMT2, SHTN1, SIRT1, SIRT6, SKP1, SLBP, SLC1A5, SLC25A4, SLC25A5, SLC4A1AP, SLK, SMARCA5, SMARCB1, SMARCC2, SMC1A, SMC2, SMN1, SNAP23, SNAPIN, SND1, SNRNP200, SNRNP70, SNRPB, SNRPD2, SNU13, SNX1, SNX3, SNX6, SOD1, SORD, SPC24, SPCS2, SPECC1, SPINK6, SPTAN1, SPTBN1, SQSTM1, SREK1, SRP68, SRP9, SRPK1, SRPRB, SRRM2, SRRT, SRSF1, SRSF4, SRSF5, SRSF6, SRSF7, SRSF9, SS18, SSB, SSBP3, SSRP1, ST13, STARD7, STAT3, STEEP1, STIP1, STRBP, STRN, STUB1, STX4, SUGT1, SUPT5H, SUPT6H, SURF6, TACC3, TAGLN2, TAP2, TARDBP, TARS1, TBC1D13, TBC1D15, TBL1XR1, TCEAL3, TCF12, TCP1, TECR, TES, TFAM, TGM2, THOC1, THOC6, THUMPD1, TIPRL, TK1, TLN1, TMEM259, TMOD3, TMPO, TNPO1, TOP1, TP53BP1, TPI1, TPM4, TPP2, TPR, TPT1, TRAP1, TRIM33, TRIP13, TRIR, TRMT10C, TRMT112, TSEN15, TSLIG2, TSLIG3B, TSR1, TSSC4, TTLL12, TUBA1C, TUBB6, TWF2, TXLNA, TXLNG, TXNDC5, TXNRD1, TXNRD2, U2AF1, U2SURP, UACA, UBA1, UBA2, UBA52, UBA6, UBE2L5, UBE2M, UBE2R2, UBE2T, UBFD1, UBL4A, UBL5, UBR7, UHRF1, UQCRC1, USP10, USP11, USP14, USP15, USP47, UTP14A, VAPA, VARS1, VBP1, VCL, VCP, VDAC1, VDAC3, VIM, VPS28, VPS29, WAPL, WASHC2C, WBP2, XPO1, XRCC5, XRN1, XRN2, YARS1, YTHDC2, YWHAE, YWHAG, YWHAH, YWHAQ, ZC3H14, ZC3HAV1, ZFAND5, ZNF185, ZNF326, ZNF830, ZRANB2
